Source: Rummagene, which extracts columns of genes from supplementary tables. Genes are given as human symbols even where the study used another organism, and not in the table's order.

Genes (418): AARS2, ABCB10, ABRACL, ACAT2, ACSS1, ACTN2, ACTR2, ADAM17, ADAT2, ADI1, ADSS2, AFDN, AFG1L, AFTPH, AGPAT5, AGT, AIG1, AKAP12, AKT3, ALK, ALKAL2, AMD1, ANGPT2, APLF, ARFGEF3, ARID1B, ATP6V1C2, B3GALNT2, B3GAT2, BABAM2, BACH2, BAG2, BCKDHB, BEND6, BICRAL, BIRC6, BORCS6, BPNT1, BROX, BTBD3, C1D, CALM2, CAMKMT, CAPN11, CAPN2, CCDC167, CCN2, CCR6, CCT4, CD109, CD164, CDC40, CDC42BPA, CDC42EP3, CEBPZ, CENPF, CENPW, CEP162, CEP43, CEP57L1, CEP68, CEP85L, CFAP36, CFAP61, CHRM3, CLDN20, CLIP4, CLVS2, CMPK2, CNKSR3, CNR1, CNRIP1, CNST, COG2, COL12A1, COL19A1, COQ3, COQ8A, CPSF3, CRLS1, CSMD1, CYRIA, DAAM2, DCBLD1, DCPH1, DEGS1, DESI2, DHX57, DISC1, DLGAP2, DNAAF10, DRC5, DSE, DSTN, DTD1, DTL, DUSP10, E2F6, EDARADD, EEF1A1, EGLN1, EHBP1, EHD3, EIPR1, ELOVL4, ELOVL5, EML4, EML6, ENAH, ENPP1, ENTPD6, EPAS1, EPHA7, EPHX1, EPM2A, EPRS1, ERO1B, ESR1, ESRRG, EZR, FABP7, FAM184A, FAM89A, FBXL4, FBXO30, FBXO9, FEZ2, FIG4, FLRT3, FLVCR1, FMN2, FNDC1, FOSL2, FOXO3, FUCA2, FUT9, GALNT2, GCLC, GEMIN6, GFRAL, GGPS1, GLO1, GLP1R, GNPAT, GPATCH11, GPATCH2, GPCPD1, GPR137B, GPR6, GREB1, GREM2, GRHL1, GRM1, GTF2H5, HAO1, HBS1L, HCRTR2, HDAC2, HEATR1, HINT3, HIVEP2, HMGCLL1, HNRNPU, HSP90AB1, HTR1B, IAH1, IARS2, IFNGR1, IGF2R, INTS7, IRAK1BP1, KBTBD11, KCNF1, KCNG3, KCNH1, KCNK1, KCNK12, KCNK5, KCNQ5, KIDINS220, KIF16B, KIF25, KLC4, KLHL32, KPNA5, L3MBTL3, LAMA2, LAMA4, LBR, LCA5, LCLAT1, LGALSL, LMBRD1, LPGAT1, LRATD1, LRP11, LRPPRC, LRRC1, LRRC73, LTBP1, LTV1, LYPLAL1, LYST, MACROD2, MAL, MAP1LC3C, MAP3K21, MAP3K5, MAP3K7, MAP7, MATN3, MBOAT2, MDGA1, MDH1, ME1, MEA1, MED23, METTL24, MGME1, MKKS, MOCS1, MOXD1, MRAP2, MRPL14, MRPL33, MRPS18A, MRPS5, MSH2, MSH5, MTA3, MTCL3, MTFR2, MTO1, MTR, MTRF1L, MYT1L, NBAS, NCOA7, NDUFAF5, NFKBIE, NID1, NKAIN2, NMBR, NR2E1, NRXN1, NSL1, NT5DC1, NT5E, NTPCR, NUS1, OGFRL1, OLIG3, OPRM1, PACC1, PACRG, PAK5, PCMT1, PCSK2, PDIA6, PDSS2, PELI1, PEX6, PGBD5, PGM3, PHACTR2, PIGM, PKIB, PLAGL1, PLB1, PLCB1, PLCB4, PLD5, PLEKHG1, PLN, PM20D2, PNISR, POLH, POLR1B, POLR1C, PPIL4, PPM1B, PPP1CB, PPP1R14C, PPP4R3B, PREPL, PRKCE, PROKR1, PRSS35, PSEN2, PSME4, PTK7, PTPN14, PTPRK, PXDN, QKI, QPCT, RAB32, RAB3GAP2, RAB4A, RCOR3, REL, REV3L, RGS17, RHOU, RMDN2, RNASEH1, RNF144A, RNF146, RPS12, RPS27A, RPS6KA2, RPS6KC1, RRP36, RSPH3, RYR2, SAMD3, SCCPDH, SDCCAG8, SEC63, SERAC1, SERINC1, SERTAD4, SGK1, SH3BGRL2, SH3YL1, SIPA1L2, SLC16A10, SLC1A4, SLC22A16, SLC29A1, SLC30A1, SLC30A10, SLC30A6, SLC35B2, SLC3A1, SLC4A1AP, SLC60A2, SLC8A1, SMC6, SMIM8, SMOC2, SMYD2, SMYD3, SNAP25, SNRPB2, SNX3, SNX5, SOBP, SOS1, SPATA17, SPRED2, SPRTN, SPTBN1, SPTLC3, SRBD1, SRD5A2, SRP9, STX7, STXBP5, SUPT7L, SYNDIG1, SYNJ2, TAF5L, TBCC, TBCE, TBPL1, TBXT, TDRP, TENT5A, TFB1M, TFB2M, TGFB2, THBS2, TIAM2, TMEM151B, TMEM18, TMEM181, TMEM63A, TMX4, TNFRSF21, TOMM20, TP53I3, TRAF3IP2, TRAF5, TRAPPC12, TRAPPC3L, TRIB2, TRIM67, TSLIG3A, TSNAX, TTBK1, TTC27, TTK, TULP4, UBE2J1, UBXN2A, UGP2, URB2, USH2A, USP34, UST, VGLL2, VIP, VSNL1, VTA1, WASF1, WDR26, WDR27, WDR35, XDH, XPO1, XPO5, YPEL5, YWHAQ, ZBTB24, ZDHHC14, ZFAND3, ZUP1
Column: elife-79387-supp6.xlsx-Males_AMV_2vs2m-gene_name
Caption: morphs (lists of genes showing differential expression or allelic bias can be found in **Supplementary file 6**)  Significant differential expression and allelic bias gene lists

Genes (316): AARS2, ABCB10, ABCC10, ACAT2, ACP1, ACSS1, ACTN2, ACTR2, ADAT2, ADGRG6, ADI1, ADSS2, AFG1L, AGPAT5, AGT, AHCTF1, AIDA, AKAP12, AKT3, ALK, ALKAL2, APLF, ARID1B, ARV1, ATAD2B, ATP6V1C2, B3GAT2, BCKDHB, BICRAL, BPNT1, BTBD3, C1D, CALM2, CCDC167, CCDC28A, CCN2, CCR6, CCT4, CD109, CD164, CDC42BPA, CDC50A, CEBPZ, CENPF, CENPW, CEP162, CEP43, CEP57L1, CFAP61, CHRM3, CILK1, CLDN20, CMPK2, CNIH3, CNKSR3, CNRIP1, COG2, COL12A1, COMMD1, COQ3, COQ8A, CPSF3, CSMD1, CUL9, CYRIA, DCPH1, DEGS1, DHX57, DISC1, DNAAF10, DNAH8, DRC5, DTD1, DTL, E2F6, EEF1A1, EFEMP1, EGLN1, EHD3, EIPR1, EML6, EPHA7, EPRS1, ERO1B, EXOC8, EYA4, EZR, FAM135A, FAM228B, FAXC, FBXO9, FERMT1, FEZ2, FHL5, FIG4, FLRT3, FLVCR1, FMN2, FOSL2, FOXO3, FUCA2, GEMIN6, GGPS1, GJA1, GLO1, GLP1R, GPATCH11, GPATCH2, GPR63, GREB1, GRIK2, HAO1, HBS1L, HDAC2, HECA, HEY2, HINT3, HNRNPLL, HSP90AB1, IAH1, IARS2, IBTK, IL20RA, IPCEF1, IRAK1BP1, ITGB1BP1, ITSN2, KCNK12, KCNK5, KCNQ5, KCTD3, KIDINS220, KIF25, KLHL29, KPNA5, LAMP5, LCA5, LGALSL, LMBRD1, LPGAT1, LRATD1, LRP11, LRPPRC, LTBP1, LTV1, LYPLAL1, LYST, MANEA, MAP3K21, MAP3K5, MAP3K7, MBOAT2, MCFD2, MCM9, MDGA1, MEA1, MED23, MEIS1, MEMO1, MGME1, MKKS, MOXD1, MPC1, MRAP2, MRPS18A, MRPS5, MSH2, MTA3, MTO1, MTR, MTRF1L, MYB, MYCT1, MYT1L, NANP, NCOA7, NDUFAF5, NDUFAF7, NENF, NHSL1, NID1, NR2E1, NRXN1, NT5DC1, NT5E, NTPCR, OGFRL1, OLIG3, OPRM1, PACRG, PAK5, PCMT1, PCSK2, PDCD2, PDE7B, PELI1, PEX13, PGBD5, PGM3, PIGM, PKIB, PLB1, PLCB1, PLCB4, PLD5, PLEKHG1, PLEKHH2, PLN, PM20D2, PNISR, PNRC1, POLR1B, POLR1C, PPIL4, PPM1B, PPP1CB, PPP1R14C, PPP2R5D, PPP4R3B, PREPL, PRIM2, PRKCE, PROKR1, PRSS35, PTK7, PTPN14, PYGB, RAB23, RAB4A, RCOR3, REL, RGS17, RGS7, RHOB, RHOQ, RIMS1, RMDN2, RNASEH1, RNF144A, RNF146, ROCK2, RPS12, RPS7, RRAGD, RRP36, RSPH9, SDCCAG8, SERINC1, SESN1, SF3B5, SGK1, SHLD1, SHPRH, SLC17A5, SLC1A4, SLC22A3, SLC24A3, SLC29A1, SLC35B2, SLC35D3, SLC35F1, SLC3A1, SLC4A1AP, SLC60A2, SLC66A3, SMIM8, SMPDL3A, SNAP25, SNAP91, SNTG2, SNX14, SNX5, SOBP, SOCS5, SPATA17, SRBD1, SRD5A2, STXBP5, SUPT7L, SYNDIG1, SYNE1, TAF5L, TENT5A, TFB2M, TIAM2, TMEM151B, TMEM18, TMEM181, TMEM200A, TMEM63B, TMX4, TNFRSF21, TPBG, TRAF3IP2, TRAPPC3L, TRIM67, TRMT11, TRMT61B, TTBK1, TTK, TULP4, USH2A, UST, UTP25, UTRN, VGLL2, VRK2, VTA1, WASF1, WDR26, WDR27, WDR35, XRN2, ZBTB24, ZFAND3, ZUP1
Column: elife-79387-supp6.xlsx-Females_Hyp_2vs2m-gene_name
Caption: morphs (lists of genes showing differential expression or allelic bias can be found in **Supplementary file 6**)  Significant differential expression and allelic bias gene lists

Genes (338): AARS2, ABCB10, ACAT2, ACP1, ACTR2, ADAM17, ADAT2, ADGRG6, ADI1, ADSS2, AFG1L, AGPAT4, AGPAT5, AGT, AIG1, AKAP12, AKT3, ALK, ALKAL2, ANAPC1, APLF, ARFGEF3, ARID1B, ARV1, ATP6V1C2, B3GALNT2, B3GAT2, BAG2, BCKDHB, BEND6, BICRAL, BPNT1, BTBD3, C1D, CALM2, CAPN11, CAPN2, CCDC167, CCDC28A, CCDC85A, CCN2, CCR6, CD109, CD164, CD2AP, CDC42BPA, CEBPZ, CENPF, CEP162, CEP43, CEP57L1, CFAP61, CLDN20, CLIP4, CMPK2, CMTR1, CNKSR3, CNR1, CNRIP1, CNST, COG2, COL12A1, COL19A1, COMMD1, COQ3, COQ8A, CPSF3, CSMD1, CYRIA, DCBLD1, DCPH1, DDX1, DISC1, DLGAP2, DNAAF10, DPY30, DRC5, DSE, DTD1, E2F6, EEF1A1, EFEMP1, EGLN1, EHD3, EIF4A3, EIPR1, ELOVL4, EML4, EML6, EPAS1, EPCAM, EPHA7, EPRS1, ERO1B, ESR1, EXOC8, EZR, FAM228B, FAM89A, FAXC, FBXO25, FBXO9, FERMT1, FEZ2, FIG4, FLRT3, FLVCR1, FMN2, FNDC1, FOSL2, FUCA2, GALM, GALNT14, GALNT2, GEMIN6, GEN1, GGPS1, GINS1, GJA1, GLO1, GLP1R, GPATCH2, GRHL1, GRM1, HAO1, HBS1L, HCRTR2, HDAC2, HEATR1, HEY2, HINT3, HIVEP2, HNRNPLL, HSP90AB1, IAH1, IARS2, ID2, IFNGR1, IRAK1BP1, ISM1, ITGB1BP1, ITPKB, ITSN2, KBTBD11, KCNG3, KCNK1, KCNK12, KCNK5, KCNQ5, KIDINS220, KIF25, KIF26B, KPNA5, LAMA2, LMBRD1, LPIN1, LRATD1, LRFN2, LRP11, LRPPRC, LRRC1, LTBP1, LTV1, LYST, MACROD2, MAN1A1, MAP10, MAP3K21, MAP3K7, MBOAT2, MDGA1, MED23, METTL24, MGME1, MOCS1, MOXD1, MRAP2, MRPL33, MRPS18A, MRPS5, MSH2, MSH5, MTA3, MTCL3, MTIF2, MTO1, MTR, MTRF1L, MYT1L, NANP, NCOA7, NDUFAF5, NENF, NID1, NMBR, NR2E1, NRXN1, NT5E, NTPCR, OLIG3, OPN5, OPRM1, ORC3, PAK5, PCMT1, PCSK2, PDCD2, PDE7B, PDIA6, PEX13, PEX6, PEX7, PGBD5, PGM3, PHF10, PIGM, PKDCC, PLCB1, PLCB4, PLEKHH2, PLN, PM20D2, PNISR, POLR1B, PPIL4, PPP1CB, PREPL, PRKCE, PRSS35, PSEN2, PSME4, PTK7, PTPN14, QKI, QPCT, RAB32, RAB4A, RCOR3, REL, REV3L, RGS17, RGS7, RMND1, RNASEH1, RNF144A, RNF146, ROCK2, RPS12, RPS6KA2, RPS6KC1, RRAGD, RRP36, RSPH9, SAMD3, SCCPDH, SEC63, SENP6, SERINC1, SERTAD4, SESN1, SGK1, SH3BGRL2, SH3YL1, SHPRH, SIM1, SIX3, SLC1A4, SLC22A16, SLC29A1, SLC30A1, SLC35B2, SLC35F1, SLC35F3, SLC3A1, SLC4A1AP, SLC60A2, SMIM8, SMOC2, SMPDL3A, SOBP, SOCS5, SOS1, SPATA17, SPTBN1, SPTLC3, SRD5A2, STRN, STXBP5, SUPT7L, SYNCRIP, SYNDIG1, SYNE1, TAF5L, TBCC, TBPL1, TBXT, TDRP, TENT5A, TFB2M, TIAM2, TMEM151B, TMEM18, TMEM181, TMEM200A, TMEM242, TMEM63A, TMX4, TNFAIP3, TNFRSF21, TP53BP2, TP53I3, TRAF3IP2, TRAF5, TRAPPC12, TRAPPC3L, TRIM67, TRMT11, TSNAX, TTC27, TTC7A, TTK, UGP2, USH2A, UST, VASH2, VIP, VIT, WASF1, WDR26, WDR27, WDR35, XDH, XPO1, XPO5, YPEL5, ZBTB18, ZFAND3, ZNF292
Column: elife-79387-supp6.xlsx-Females_AMV_2vs2m-gene_name
Caption: morphs (lists of genes showing differential expression or allelic bias can be found in **Supplementary file 6**)  Significant differential expression and allelic bias gene lists

Genes (305): AARS2, ACAT2, ACP1, ACSS1, ADAT2, ADGRG6, ADI1, AGPAT4, AGPAT5, AGT, ALKAL2, AMD1, ANAPC1, ANGEL2, APLF, ARFGEF3, ARHGAP18, ASAP2, ASB3, ATL2, ATP6V1C2, B3GALNT2, B3GAT2, BAG2, BCKDHB, BMP5, BROX, BTBD9, C1D, CALM2, CAPN2, CCDC167, CCDC28A, CCNC, CCR6, CCSAP, CD109, CD164, CDC42BPA, CDC50A, CDK19, CEBPZ, CENPF, CENPW, CEP162, CEP170, CEP57L1, CEP85L, CFAP61, CILK1, CMPK2, CNKSR3, CNR1, CNRIP1, COL19A1, COL21A1, COQ3, COQ8A, CPSF3, CSMD1, DAAM2, DCPH1, DEGS1, DISC1, DNAAF10, DOP1A, DRC5, DSTN, DTD1, DYNC2LI1, EEF1A1, EFEMP1, EHD3, EIF2AK2, EIPR1, EML4, EML6, EPAS1, EPB41L2, EPCAM, EPHA7, ERLEC1, ESR1, ESRRG, ETAA1, EZR, FABP7, FAM120B, FAM135A, FAM228B, FAM89A, FBLN7, FERMT1, FIG4, FLVCR1, FMN2, FOXN2, FUT9, FYN, GALM, GFRAL, GGPS1, GLO1, GLP1R, GOPC, GPATCH11, GPATCH2, GPR63, GREB1, GRIK2, GRM1, HBS1L, HEY2, HIVEP2, HMGCLL1, HNRNPLL, HSF2, IARS2, IGF2R, IL20RA, IRAK1BP1, ITPKB, ITSN2, KBTBD11, KCNK5, KCTD3, KIF25, KLHL29, KPNA5, LAMA2, LAMA4, LATS1, LMBRD1, LPGAT1, LRATD1, LRP11, LRPPRC, LRRN4, LTBP1, LTV1, LYPLAL1, LYST, MAP1LC3C, MAP3K5, MAP3K7, MAP7, MBOAT2, MCFD2, MCM8, MED23, MERTK, MGME1, MKKS, MOCS1, MRAP2, MRPL14, MRPS18A, MRPS5, MSH2, MTA3, MTFR2, MTHFD1L, MTR, MYCT1, MYT1L, NBAS, NCOA7, NDUFAF5, NDUFAF7, NHSL1, NID1, NMBR, NR2E1, NRXN1, NTPCR, NUP133, NUS1, OGFRL1, OPRM1, PACC1, PACRG, PAK5, PAPOLG, PCMT1, PCNX2, PCSK2, PDCD2, PDE7B, PDSS2, PELI1, PEX13, PEX3, PEX6, PGBD5, PGM3, PHACTR2, PHIP, PIGM, PLB1, PLCB4, PLD5, PLEKHG1, PLN, PM20D2, PNLDC1, PNRC1, POLR1B, PPIL4, PPM1B, PPP1R14C, PPP3R1, PPP4R3B, PRKCE, PROKR1, PTPN14, PYGB, RAB1A, RAB23, RAB32, RAB3GAP2, RAB4A, RASGRP3, RBKS, RCOR3, REL, RFX6, RGS17, RMDN2, RMND1, RNASEH1, RNF144A, RNF146, RNF8, ROCK2, RPS12, RPS27A, RRAGD, RRBP1, RRP36, RSPH9, RTN4, RWDD1, RWDD2A, SAMD3, SCCPDH, SDE2, SERINC1, SESN1, SH3YL1, SIPA1L2, SLC18B1, SLC1A4, SLC22A3, SLC24A3, SLC35B2, SLC35D3, SLC60A2, SMAP1, SMOC2, SMYD3, SNX5, SNX9, SPATA17, SPTBN1, SRBD1, STX7, SUPT7L, SYNE1, TAF5L, TASP1, TBCE, TGFB2, THBS2, TJAP1, TMEM18, TMEM181, TMEM242, TMEM63B, TMX4, TP53BP2, TPBG, TRAPPC3L, TRIM67, TRMT11, TTC7A, TTL, UBR2, USH2A, USP34, USP45, UST, UTP25, VEGFA, VIP, VTA1, WDPCP, WDR35, WTAP, XPO5, XRN2, YIPF3, YPEL5, ZBTB2, ZFAND3, ZUP1
Column: elife-79387-supp6.xlsx-Nestling_Males_Hyp_2vs2m-gene_name
Caption: morphs (lists of genes showing differential expression or allelic bias can be found in **Supplementary file 6**)  Significant differential expression and allelic bias gene lists

Genes (306): AARS2, ABCB10, ACAT2, ACP1, ACSS1, ACTR2, ADAM17, ADGB, ADGRG6, ADI1, AGPAT5, AGT, AKAP12, AKIRIN2, ALKAL2, AMD1, APLF, ARFGEF3, ARID1B, ATP6V1C2, B3GALNT2, B3GAT2, BAG2, BCKDHB, BICRAL, BROX, C1D, CALM2, CAPN2, CCDC167, CCDC28A, CCN2, CCR6, CCT4, CD109, CD164, CDC40, CDC42BPA, CEBPZ, CENPF, CEP162, CEP43, CEP57L1, CFAP61, CHRM3, CILK1, CMPK2, CNKSR3, CNRIP1, CNST, COL12A1, COL19A1, COMMD1, COQ3, COQ8A, CPSF3, CSMD1, CYRIA, DCBLD1, DCPH1, DHX57, DISC1, DNAAF10, DRC5, DTD1, EEF1A1, EFEMP1, EGLN1, EHD3, EIPR1, EML4, EPCAM, ESR1, ESRRG, ETAA1, EXO1, EYA4, EZR, FAM110C, FAM135A, FAM184A, FAM228B, FAM89A, FAXC, FBXL4, FBXO9, FERMT1, FEZ2, FIG4, FILIP1, FLRT3, FLVCR1, FMN2, FNDC1, GABRR1, GALM, GALNT14, GALNT2, GCLC, GEMIN6, GGPS1, GINM1, GLO1, GLP1R, GPATCH2, GPR137B, GPR6, GPR63, GRHL1, GRM1, GTF2H5, HBS1L, HCRTR2, HDAC2, HDDC2, HECA, HEY2, HSF2, HSP90AB1, IAH1, IARS2, IL20RA, ITGB1BP1, KCNG3, KCNK1, KCNK5, KCNQ5, KCTD3, KIDINS220, KIF25, KIF26B, KLHL29, KPNA5, LAMA4, LAMP5, LMBRD1, LPGAT1, LRATD1, LRP11, LRPPRC, LRRC1, LRRN4, LTBP1, LTV1, LYPLAL1, LYST, MACROD2, MAP1LC3C, MAP3K7, MBOAT2, MCFD2, MCM8, MDGA1, MED23, MEMO1, MGME1, MPC1, MRPL33, MRPS10, MRPS18A, MSH2, MSH5, MTR, MYB, MYCT1, MYT1L, NCOA7, NDUFAF5, NENF, NID1, NMBR, NR2E1, NT5E, NTPCR, OGFRL1, OLIG3, OPN5, OPRM1, PACC1, PAK5, PCMT1, PCSK2, PDSS2, PEX13, PGBD5, PGM3, PHACTR2, PHIP, PIGM, PLB1, PLCB1, PLD5, PLN, PM20D2, POLH, POLR1B, PPIL4, PPM1B, PPP1CB, PPP4R3B, PRKCE, PRSS35, PSME4, PTK7, PTPN14, PUS10, QKI, QPCT, RAB32, RAB4A, RBKS, RBM34, RCOR3, RD3, REL, RGS17, RGS7, RHOB, RIMS1, RIPPLY2, RMDN2, RMND1, RNASET2, RNF144A, RNF146, RNF8, RNGTT, RPF2, RPS12, RPS27A, RPS6KA2, RPS6KC1, RRAGD, RRBP1, RRP36, RSPH9, RYR2, SANBR, SCCPDH, SDE2, SDHAF4, SENP6, SERAC1, SERINC1, SERTAD4, SH3BGRL2, SLC18B1, SLC1A4, SLC22A16, SLC29A1, SLC35B2, SLC35D3, SLC35F1, SLC3A1, SLC4A1AP, SLC8A1, SMIM8, SMOC2, SMPDL3A, SMYD3, SNRPB2, SNX5, SOBP, SOS1, SPATA17, SPTLC3, SRBD1, SRP9, STRN, STUM, STXBP5, SUPT7L, SYNE1, SYNJ2, TAB2, TAF5L, TBCE, TBPL1, TBXT, TIAM2, TMEM151B, TMEM18, TMEM181, TMEM242, TMX4, TNFRSF21, TOMM20, TP53I3, TRAPPC3L, TRIM67, TRMT61B, TTC13, TTC27, TTL, USH2A, UTP25, VEGFA, VIP, VIT, VSNL1, WASF1, XDH, YWHAQ, ZBTB18, ZFAND3, ZUP1
Column: elife-79387-supp6.xlsx-Nestling_Males_AMV_2vs2m-gene_name
Caption: morphs (lists of genes showing differential expression or allelic bias can be found in **Supplementary file 6**)  Significant differential expression and allelic bias gene lists

Genes (385): AARS2, ACAT2, ACBD3, ACP1, ACSS1, ACTN2, ADAT2, ADGRB3, ADGRG6, ADI1, AFDN, AGPAT4, AGPAT5, AGT, AIDA, ALK, ALKAL2, AMD1, ANAPC1, ANGEL2, ANKRD6, APLF, ARFGEF3, ARHGAP18, ARID4B, ASAP2, ASB3, ATL2, ATP6V1C2, B3GALNT2, B3GAT2, BAG2, BCKDHB, BIRC6, BPNT1, BROX, BTBD3, BTBD9, C1D, CALM2, CAPN11, CAPN2, CCDC167, CCDC28A, CCN2, CCNC, CCR6, CCSAP, CD109, CD164, CD2AP, CDC42BPA, CDC42EP3, CDC50A, CDK19, CEBPZ, CENPF, CENPW, CEP162, CEP170, CEP43, CEP57L1, CEP85L, CFAP61, CHRM3, CILK1, CLDN20, CLIP4, CLVS2, CMPK2, CNKSR3, CNR1, CNRIP1, CNST, COL12A1, COL19A1, COL21A1, COQ3, COQ8A, CPSF3, CSMD1, DAAM2, DCPH1, DDX1, DDX43, DEGS1, DISC1, DLL1, DNAAF10, DOP1A, DRC5, DSTN, DTD1, DYNC2LI1, DYNLT1, DZANK1, EEF1A1, EFEMP1, EGLN1, EHD3, EIF2AK2, EIPR1, EML4, EML6, EPAS1, EPB41L2, EPCAM, EPHA7, ERLEC1, ERO1B, ESR1, ESRRG, ETAA1, EYA4, EYS, EZR, FAM120B, FAM135A, FAM228B, FBLN7, FERMT1, FEZ2, FIG4, FLVCR1, FMN2, FNDC1, FOSL2, FUCA2, FYN, GALM, GFRAL, GGPS1, GINM1, GLO1, GLP1R, GNMT, GOPC, GPATCH11, GPATCH2, GPR63, GREB1, GRM1, GTF2H5, HBS1L, HEY2, HIVEP2, HMGCLL1, HMGN3, IAH1, IARS2, IBTK, IGF2R, IL20RA, INTS7, ISM1, ITGB1BP1, ITPKB, ITSN2, KBTBD11, KCNK1, KCNK12, KCNK5, KCNQ5, KCTD3, KIDINS220, KIF25, KLHL29, KPNA5, LAMA4, LAMP5, LAPTM4A, LATS1, LHCGR, LMBRD1, LRATD1, LRFN2, LRP11, LRRN4, LTBP1, LTV1, LYPLAL1, LYST, MACROD2, MAL, MAP3K5, MAP3K7, MAP7, MARK1, MBOAT2, MCFD2, MCM8, MED23, MERTK, MGME1, MMS22L, MOCS1, MOXD1, MPC1, MRAP2, MRPL14, MRPL18, MRPL19, MRPS10, MRPS18A, MRPS5, MSH2, MTA3, MTCL3, MTFR2, MTHFD1L, MTRF1L, MYCT1, MYT1L, NANP, NCOA7, NDUFAF5, NDUFAF7, NHSL1, NID1, NKAIN2, NMBR, NR2E1, NT5DC1, NTPCR, NUP133, NUS1, OLIG3, OPN5, OPRM1, PACC1, PACRG, PAK5, PAPOLG, PCMT1, PCSK2, PDE7B, PDSS2, PEX13, PEX6, PGBD5, PGM3, PHACTR2, PHIP, PIGM, PLB1, PLCB4, PLD5, PLEKHG1, PLEKHH2, PLN, PM20D2, PNLDC1, PNPT1, PNRC1, POLR1B, PPIL4, PPM1B, PPP1R14C, PPP2R5D, PPP3R1, PPP4R3B, PREPL, PRIM2, PRKN, PROKR1, PSEN2, PTPN14, RAB1A, RAB23, RAB32, RAB3GAP2, RAB4A, RALGAPA2, RBKS, REL, REV3L, RFX6, RGS17, RHOB, RMDN2, RMND1, RNASEH1, RNF144A, RNF146, RNF8, ROCK2, RPS12, RPS27A, RRAGD, RRBP1, RRM2, RRP36, RSPH9, RTN4, RWDD1, RWDD2A, RYR2, SAMD3, SANBR, SCCPDH, SCML4, SDE2, SEC23B, SERAC1, SERINC1, SESN1, SH3YL1, SHLD1, SIPA1L2, SLC1A4, SLC22A3, SLC24A3, SLC30A1, SLC35B2, SLC35D3, SLC35F1, SLC3A1, SLC60A2, SMIM8, SMPDL3A, SMYD3, SNTG2, SNX5, SPAST, SPATA17, SPTBN1, SRBD1, SRF, SRP9, STX7, STXBP5, SUPT7L, SYNE1, TAF5L, TASP1, TBC1D32, TBCE, TBXT, TCP1, TENT5A, TFB2M, TGFB2, THBS2, TJAP1, TMEM151B, TMEM18, TMEM181, TMEM200A, TMEM63B, TMX4, TOMM20, TP53BP2, TP53I3, TPBG, TRAF3IP2, TRAPPC3L, TRIM67, TRMT11, TSLIG3A, TTC27, TTC7A, TTK, TTL, UGP2, USH2A, USP34, USP45, UST, UTP25, VASH2, VTA1, WDR35, WTAP, XDH, XPO1, XPO5, XRN2, YIPF3, YPEL5, YWHAQ, ZC3H6, ZDHHC14, ZFAND3, ZNF292, ZUP1
Column: elife-79387-supp6.xlsx-Nestling_Females_Hyp_2vs2m-gene_name
Caption: morphs (lists of genes showing differential expression or allelic bias can be found in **Supplementary file 6**)  Significant differential expression and allelic bias gene lists

Genes (340): AARS2, ABCB10, ABHD12, ACAT2, ACP1, ACSS1, ACTA1, ACTR2, ADAM17, ADAT2, ADGB, ADGRG6, ADI1, AGPAT5, AGT, AIG1, AKAP12, ALKAL2, AMD1, ANGPT2, ANKRD6, APLF, ARFGEF3, ARID1B, ATP6V1C2, B3GAT2, BCKDHB, BCL2L11, BICRAL, BIRC6, BROX, C1D, CALM2, CAPN2, CCDC167, CCDC28A, CCN2, CCNC, CCR6, CCT4, CD109, CD164, CDC40, CDC42BPA, CEBPZ, CENPF, CEP162, CEP43, CEP57L1, CFAP61, CHRM3, CLIP4, CMPK2, CNR1, CNRIP1, COL12A1, COL19A1, COMMD1, COQ3, COQ8A, CPSF3, CSMD1, CUL9, CYRIA, DCBLD1, DCPH1, DEGS1, DHX57, DISC1, DLGAP2, DLK2, DNAAF10, DRC5, DSE, DTD1, DYNLT1, EEF1A1, EFEMP1, EGLN1, EHD3, EIPR1, EML6, EPCAM, EPHA7, EPRS1, ERO1B, ESR1, EXO1, EXOC8, EZR, FAM110C, FAM228B, FAM89A, FAXC, FBXO9, FERMT1, FEZ2, FIG4, FLRT3, FLVCR1, FNDC1, FUCA2, GALM, GALNT14, GALNT2, GCLC, GEMIN6, GGPS1, GLO1, GLP1R, GPATCH2, GRHL1, GRIK2, GRM1, GTF2H5, HBS1L, HCRTR2, HDAC2, HDDC2, HECA, HEY2, HSP90AB1, IAH1, IARS2, IBTK, ITGB1BP1, KCNF1, KCNG3, KCNK1, KCNK12, KCNK5, KCNQ5, KCTD3, KIDINS220, KIF25, KLHL29, KLHL32, KPNA5, LAMA4, LAMP5, LAPTM4A, LBR, LDAH, LMBRD1, LRATD1, LRFN2, LRP11, LRRC1, LRRN4, LTBP1, LTV1, LYPLAL1, LYST, MACROD2, MAP1LC3C, MAP3K21, MAP3K7, MBOAT2, MCFD2, MCM8, MEA1, MED23, MEMO1, MGME1, MIA3, MOXD1, MPC1, MRPS10, MRPS18A, MSH2, MSH5, MSH6, MTFR2, MTIF2, MTRF1L, MYCT1, MYT1L, NCOA7, NDUFAF5, NDUFAF7, NENF, NID1, NKAIN2, NMBR, NR2E1, NRXN1, NT5DC1, NT5E, NTPCR, NVL, OLIG3, OPRM1, ORC3, PACC1, PAK5, PCMT1, PCSK2, PDSS2, PEX7, PGBD5, PGM3, PHACTR2, PIGM, PLB1, PLCB1, PLCB4, PLD5, PLN, PM20D2, PNRC1, POLH, POLR1B, PPIL4, PPM1B, PPP1CB, PPP1R21, PPP2R5D, PRIM2, PRKCE, PROKR1, PRSS35, PSME4, PTK7, PTPN14, PTPRK, QKI, QPCT, RAB23, RAB4A, RARS2, RBM34, RCOR3, RD3, REL, RGS17, RGS7, RHOB, RIMS1, RMDN2, RMND1, RNASEH1, RNASET2, RNF144A, RNF146, RNF8, RNGTT, RPF2, RPS12, RPS27A, RPS6KA2, RPS6KC1, RPS7, RRBP1, RRP36, RSPH9, RYR2, SACK1B, SANBR, SCCPDH, SDE2, SENP6, SERINC1, SERTAD4, SH3BGRL2, SH3YL1, SHLD1, SHPRH, SLC17A5, SLC1A4, SLC22A16, SLC29A1, SLC30A1, SLC30A6, SLC35B2, SLC35D3, SLC35F1, SLC3A1, SLC4A1AP, SLC8A1, SMIM8, SMOC2, SMPDL3A, SMYD3, SNAP91, SNX5, SPATA17, SPRED2, SPTBN1, SPTLC3, SRBD1, SRP9, STUM, STX7, STXBP5, SUPT7L, SYNCRIP, SYNE1, TAF5L, TBCC, TBCE, TBPL1, TBXT, TFB1M, TIAM2, TMEM151B, TMEM18, TMEM181, TMEM242, TMEM63B, TMX4, TNFRSF21, TOMM20, TP53I3, TRAPPC12, TRAPPC3L, TRIB2, TRIM67, TRMT61B, TTC13, TTC27, TTL, TUBE1, UBE2J1, UBE3D, URB2, USH2A, USP45, UTP25, VIP, VSNL1, WASF1, WDR26, WDR35, XDH, XPO5, YWHAQ, ZDHHC14, ZFAND3, ZNF318, ZUP1
Column: elife-79387-supp6.xlsx-Nestling_Females_AMV_2vs2m-gene_name
Caption: morphs (lists of genes showing differential expression or allelic bias can be found in **Supplementary file 6**)  Significant differential expression and allelic bias gene lists

Genes (404): AARS2, ABCB10, ACAT2, ACBD3, ACP1, ACSS1, ACTN2, ADAM17, ADI1, AFDN, AFG1L, AFTPH, AGPAT5, AKAP12, AKAP7, AKT3, ALKAL2, ANGEL2, ANGPT2, ANKRD6, APLF, APOB, ARFGEF3, ARHGAP18, ARID4B, ASAP2, ASRGL1, ATAD2B, ATF3, ATL2, ATP6V1C2, B3GALNT2, B3GNT2, BABAM2, BACH2, BAG2, BCKDHB, BEND6, BPNT1, BROX, CALM2, CAMKMT, CAPN11, CAPN2, CASP8AP2, CCN2, CCR6, CD164, CD2AP, CDC40, CEBPZ, CEP162, CEP170, CEP57L1, CEP68, CEP85L, CFAP36, CHAC2, CHRM3, CILK1, CITED2, CLIP4, CLN8, CMPK2, CMTR1, COG2, COL12A1, COL19A1, CRIPT, CRLS1, CST7, CUL9, CYRIA, DACT2, DCPH1, DDX1, DEGS1, DHX57, DISC1, DISP1, DNAAF10, DSE, DTD1, DTL, DUSP10, DYNC2LI1, E2F6, EDARADD, EEF1A1, EFEMP1, EGLN1, EIF4A3, ENAH, ENPP1, ENTPD6, EPAS1, EPM2A, EPRS1, ERMARD, ERO1B, ESR1, ESRRG, EXOC8, EYS, EZR, FABP7, FAM110C, FAM120B, FAM135A, FAM161A, FAM162B, FAM184A, FBXL4, FBXO9, FEZ2, FIG4, FILIP1, FNDC1, FOXN2, FUCA2, FYN, GALM, GALNT2, GCFC2, GEMIN6, GINM1, GLO1, GNMT, GNPAT, GPATCH2, GTF2H5, GTPBP2, HAO1, HBS1L, HDAC2, HDDC2, HEATR1, HEATR5B, HECA, HHAT, HINT3, HIVEP2, HMGCLL1, HMGN3, HNRNPLL, HNRNPU, HSP90AB1, HTR1B, IAH1, IARS2, IBTK, IFNGR1, INTS7, IRAK1BP1, ITGB1BP1, ITPKB, ITSN2, JAG1, KBTBD11, KCNF1, KCNK12, KCTD3, KIF16B, KIF26B, KLC4, KLHDC3, KLHL31, KPNA5, L3MBTL3, LAMA2, LBH, LBR, LCA5, LCLAT1, LDAH, LGALS8, LGALSL, LPGAT1, LPIN1, LRPPRC, LRRC1, LRRN4, LTBP1, LTV1, MAL, MAN1A1, MAP10, MAP3K21, MAP3K4, MAP3K5, MAP3K7, MAP7, MBOAT2, MCFD2, MCM9, MDN1, MED23, MEIS1, METTL24, MGME1, MKKS, MLIP, MOCS1, MPC1, MRPL14, MRPL33, MRPS18A, MRPS5, MSH2, MSH6, MTFR2, MTIF2, MTO1, MTR, MTRF1L, MYCT1, MYOM2, NANP, NDUFAF5, NDUFAF7, NENF, NHSL1, NID1, NKAIN2, NR2E1, NRXN1, NSL1, NT5DC1, NT5E, NTPCR, NUP133, ORC3, PACC1, PACRG, PCMT1, PCSK2, PDE10A, PDE7B, PDIA6, PDSS2, PELI1, PEX6, PEX7, PGBD5, PGM3, PHACTR2, PHF3, PHIP, PIGM, PKDCC, PLAGL1, PLCB1, PLCB4, PLN, PM20D2, PNISR, PNRC1, POLR1B, PPP1CB, PPP1R14C, PPP1R21, PPP3R1, PRKCE, PRKD3, PRKN, PROX1, PSEN2, PTK7, PTPN14, PTPRK, PUM2, PYGB, QKI, RAB1A, RAB3GAP2, RASGRP3, RBKS, RBM34, RCOR3, RD3, RHOB, RHOQ, RHOU, RIN2, RMDN2, RMND1, RNASEH1, RNF144A, RNF8, RNGTT, ROCK2, RPS6KA2, RPS7, RRAGD, RRP36, RTN4, RWDD1, RWDD2A, RYR2, SACK1B, SANBR, SCCPDH, SDCCAG8, SERINC1, SERTAD4, SESN1, SFT2D1, SGK1, SHLD1, SHPRH, SIPA1L2, SLC16A10, SLC17A5, SLC1A4, SLC22A16, SLC22A3, SLC24A3, SLC29A1, SLC2A12, SLC35A1, SLC35F1, SLC3A1, SLC4A1AP, SLC66A3, SLC8A1, SMIM26, SMIM8, SMPDL3A, SNX14, SNX3, SNX5, SOBP, SOD2, SOS1, SPAST, SPTBN1, SRP9, SRSF7, STX7, SYNCRIP, SYNDIG1, SYNE1, SYT14, TAF5L, TARBP1, TASP1, TATDN3, TBC1D32, TBCE, TBPL1, TDRP, TENT5A, TFB1M, TFB2M, TGFB2, TINAG, TJAP1, TMEM151B, TMEM18, TMEM181, TMEM242, TMEM63A, TMEM63B, TMX4, TNFAIP3, TNFRSF21, TOMM20, TPBG, TRAF3IP2, TRAF5, TRDN, TRIM67, TRMT61B, TTBK1, TTC13, TTC27, TTC32, TUBE1, UBE2J1, UBR2, UFL1, UGP2, URB2, USH2A, USP45, UST, UTP25, UTRN, VASH2, VEGFA, VTA1, WDR27, WDR35, WTAP, XDH, XPO1, XPO5, YPEL5, ZBTB24, ZC3H12D, ZC3H6, ZNF292, ZNF318, ZUP1
Column: elife-79387-supp6.xlsx-Males_Heart_2vs2m-gene_name
Caption: morphs (lists of genes showing differential expression or allelic bias can be found in **Supplementary file 6**)  Significant differential expression and allelic bias gene lists

Paper: PMC9427109 (part 2 of 3)
